Paper: PMC8558229
Gene lists read by software from the paper's tables and supplementary files (Rummagene). Names were converted to human gene symbols, whatever the organism studied; row order is not kept.

Column: 18_2021_3952_MOESM6_ESM.xlsx-A_XBP1s_Induction-Gene; 18_2021_3952_MOESM6_ESM.xlsx-B_XBP1s_Silencing_during_UPR-Gene
Caption: Supplementary file6 (XLSX 58 KB)
Genes (60): TRIB3 VCP ZNF432 LDHA DHCR24 ID1 SNAI1 ATF4 SEC23B RCAN1 WARS1 IL1A FOXJ2 DNAJB2 EGR1 BIRC3 KLF4 DUSP6 HSPA6 HSPB1 ERN1 CHAC1 DDIT3 UBB VEGFA CDKN1A HSPH1 HSPA1A CDK6 TNFRSF10B CALR CLIP2 SCD DNAJA1 NFKB2 ACLY DUSP5 HSPA1B DNAJB9 ANK2 FASN ICAM1 GAS1 G6PD PRDX1 EDEM1 DSP MAP3K7CL IL6 ERLEC1 BBC3 GADD45A PPP1R15A HSPA5 CEBPB PHB1 HSPA8 ATF3 GADD45B CAT

Column: 18_2021_3952_MOESM6_ESM.xlsx-C_Data_Set_Figure_4A-XBP1u_upreg
Caption: Supplementary file6 (XLSX 58 KB)
Genes (209): DNAAF3 NXPH4 WNT11 ZNF594 PROS1 SEMA5A ZNF85 NKAIN1 PKIG LAD1 NDRG2 HID1 ACTG2 LRFN1 GPR160 MID2 TNNT1 DMTN TXNIP WFS1 SV2A TGFBR3L KIF21B SEZ6L2 ZFP14 ABCG1 ASS1 ANKDD1A CYP2S1 APOBEC3C LYPD1 TNNI3 SEC61A1 PDIA2 XBP1 SEPTIN5 SEC11C SLC40A1 SUSD2 PPP2R2C SLC12A7 FAM221A NUCB2 GREM1 TMEM47 PGM3 PDE7B COL5A2 PCDHB8 APOBEC3D ADGRL1 STMN3 SIRPA DOC2A MICAL2 FGFBP3 AP1S3 ARID5B PLEKHO2 CD33 RUNX3 MDK EDEM1 ZNF274 KBTBD8 SLC9A7 ARFGEF3 SELENOM REEP2 HBEGF ZNF619 ST3GAL5 EPAS1 TP53I11 LIPE ZNF432 WASF3 YBX2 GABRG2 CTSV DHRS2 SH3RF3 FERRY3 VLDLR ZNF516 IGFBP6 SLC12A5 TUBB4A BRSK1 CIART ZNF461 SLIT3 RCN3 PALM3 PCDHB9 CGNL1 BCAM SORBS2 SEMA3B TRIM6 CD36 IL27RA ITGB6 ZNF841 IDH2 TRIM6-TRIM34 SGCA APOL6 CITED2 SLITRK6 PCDHB14 DCP1A HTRA3 OLFM2 ADGRG2 ZNF433 TRIM24 HLF GP1BB FHIP1A TRIM34 CDC42BPG RTN2 CPEB4 RASSF4 SLC17A9 CPE DPF3 TSPYL2 SH3TC1 ANK2 HYAL1 CD163 TNNT2 CLIP2 SNCG ERLEC1 DAW1 APOC1 TBK1 CCBE1 PLPPR3 MALL AMPD3 C14orf132 ZNF329 SH3BP5 CREB3L1 RBP1 APOE RBPMS2 SRGN CPZ ELMO1 PCDHB2 CD163L1 STK31 PLEKHG1 CNN1 NCOA2 LPAR3 PCDHB15 INHBE CCDC149 FAM163A FOXE1 SNX30 EEF1A2 ARMCX3 MPP4 NID1 GPR78 PYGO1 FOXQ1 PNMA2 ZNF878 HIP1R FAM133A BLVRB FBLN5 ZNF620 NR6A1 MAGED1 ENTREP1 BHLHA15 ZSCAN5A TSPAN13 MYOM2 LMAN1 ANKFN1 AGBL2 SERPINF2 APH1B RFTN1 PLAAT3 DSP PCDHB16 HPF1 PEAR1 GRTP1 HIF3A H1-0 TSPAN9 NES TENM2 EPGN ABCA1 TTYH2 SCN9A

Column: 18_2021_3952_MOESM6_ESM.xlsx-C_Data_Set_Figure_4A-XBP1u_downreg
Caption: Supplementary file6 (XLSX 58 KB)
Genes (166): TNFSF15 ICA1 BANK1 CBLN2 OLFM1 PPFIA2 ASIC2 CYP2D7 SULT1B1 MYB CGREF1 PLA2R1 FHL1 F2RL1 SLC47A1 ZNF790 MYSM1 C4BPB CATSPERZ ZMYND10 EYA1 TNC TERT IL7 PLCXD3 TBX15 KCTD16 CES4A KAZN PCDHA4 LTBP3 KRT14 AMTN PCDHAC2 PCDHA7 SEMA3A FOLR1 PDK3 PCDHA12 TGFBI HOXA10 TFPI2 PRRG4 ETNPPL TIPE3 MMD RP1 FAM184A SYTL2 PBDC1 SLC1A1 KLRC3 ASIC3 UNC5D KCNK4 MSS51 EML1 KLRC2 LRP1B PCDHA8 SULT1E1 PCDHA13 TMEM92 NXF3 MARK1 PCDHA9 LGR5 HFE BTBD19 SPINK6 POP1 HLA-B MOV10L1 PRRX1 PCDHA1 RTKN2 ENPP1 ITGA7 HMGB1 CPM TIMP3 SLC43A3 LEKR1 C1QTNF1 PTGDS TBXA2R EREG PCDHA11 NEK11 PRKAA2 ZSWIM5 RGS4 MRAP2 NYNRIN CRIP2 TNFRSF19 HOXA9 ANK3 PCDHA2 TNFAIP6 IFI44L MYPN SH3BGR PCDHA6 GNG11 ELOVL2 PROC ONECUT2 LCNL1 ANGPTL4 ADAMTS10 CCL2 VAV3 NRG1 SPOCD1 PCDHA10 KLHL1 HLA-F UNC5C C5orf46 PROKR1 COL1A1 DENND2D KLRG1 DENND1A EPS8 SPOCK3 TBC1D30 PCSK9 ADGRG1 S100A4 TSPAN2 S100A14 RHPN1 PCDHAC1 TINAGL1 MXRA8 SPTLC3 GNAZ CD177 PCDHA3 SPINK13 FRY APLF MARCOL NELL2 PRG2 SSC5D SHISA2 PNCK KLHL4 KLRC1 RTN1 PCDHA5 ADRA2A POSTN CYP27C1 DNAJC22 ADAM23 ATXN7L2 KIF26A CCIN GLS PLCG2 CNTNAP3B ATP9A

Column: 18_2021_3952_MOESM6_ESM.xlsx-C_Data_Set_Figure_4A-XBP1s_upreg
Caption: Supplementary file6 (XLSX 58 KB)
Genes (354): GSAP PCLO SIPA1L2 EOMES TRAPPC6B RUNDC3B E2F7 LDAF1 NPAS1 HIF1A GOT1 IDNK ALDH1L2 PTPDC1 C11orf96 CYP1B1 TTC6 KLHL35 LCA5L KRT80 IL6 CNTRL GTPBP2 PPCDC MAL2 DPF2 PRKCH CDC42EP2 OPTN UGCG PCDH1 HLF EPGN CLGN TMEM87B OSCAR TCAF2 PMAIP1 EPAS1 ARHGAP26 MICAL2 CC2D2B SULF1 ADM2 NDRG1 GLIS3 ZNF441 NGF NTN4 IL1A TTPAL TCEA1 GAB2 MYOM2 TSC22D3 KCNH1 KLHL3 KITLG AFAP1L2 TUBE1 SSH1 TRIM2 PER2 MYBL1 IFIT5 DUOX1 SHISA2 SPRY4 IRS2 ZNF674 PLK2 C11orf68 SYT7 STK31 RGS16 CDKN1A CDC42EP1 ASS1 XBP1 STK32A GDF15 LAMP3 MTSS1 PTK6 PXK PARP12 ADTRP DSC3 KRT16 NFKB2 CCSER2 RASGRP3 H1-0 FRMD6 LYPD5 UST ADM ISLR2 CCDC15 DHRS2 SH3TC1 RND3 SYBU DUSP6 DDIT3 ERRFI1 SLC16A9 H6PD FRA10AC1 SYT1 CDKL5 WASF2 CCDC112 ENTPD1 LRRIQ3 RELB SLAIN1 DNAJB2 EIF1 PRKCE ADORA2A CCDC174 SLC6A9 ZDBF2 ARFGEF3 STX11 MDK ZNF777 MDFI ARHGAP20 CBX4 ARVCF EGR1 PARD3B PEA15 LCN2 ZNF185 CYP1A1 LPAR1 PRSS16 AMPD3 FAM216A RDM1 MARCHF4 AVPI1 ULBP1 ABCG2 SH3BP4 EGFR SLC16A14 ARHGEF37 PPP1R36 ZNF619 TSSK6 DMKN GATA6 SAT1 SH3BP2 CIART HINT3 TLCD2 SLC7A2 FAM221A IGFBP4 GDAP1 FAM86B1 ZC3H6 KIF21B LRATD2 MEF2A GADD45B LACC1 BEX2 OSBPL6 ESPN VEPH1 RMND1 RP9 SNAPC1 RETREG1 FUT1 TFCP2L1 ZNF878 TGFA PHLDA1 ZNF44 MID2 STMN3 CSGALNACT2 PDGFB SMC1B MAP3K7CL SESN2 PPP1R15A ZEB2 TUFT1 C5orf34 NIBAN1 SDC4 ANKRD24 DAW1 CXCL8 COX19 CRISPLD2 ANKFN1 KRCC1 ARL4C ELOVL7 SNAI2 CDK6 SPECC1L FCMR MED10 MBP ANKRD33B MPP7 NKAIN1 SYNE1 PDP1 TRPM4 WDFY1 ABCG1 MAFF ARID5B RAPGEF1 CDCP1 FOSL1 ARHGEF2 RGS7 CD177 AREG SDSL HDAC9 BTC ADAP1 VEGFA OPLAH TEF HLA-E ZNF528 AMOTL2 CAPN5 CREB5 SAMD4A TCL1B ERFE EPCAM FGD3 EREG INHBE MIA2 GADD45A DDR2 UPP1 AKAP12 GRIN1 LIPE ANKRD1 RFTN1 NFIL3 SERPINB2 G0S2 LRRC2 PRELID3A SERPINB10 TMEM45B CORO1A NUPR1 ZNF391 DUSP15 ROBO3 TXNIP NRIP3 CBX7 SYTL2 GATA3 CCNB1IP1 STC2 ARRDC4 HECW2 APOL6 EIF1B TRIB3 RAB11FIP1 ALPK2 ZCCHC7 WDFY2 DAB2 ICA1L PHLDB3 BIRC3 PLEKHG1 PARP10 SLFN5 WWC3 USP36 ZNF433 PXDC1 MICALL1 TMEM200C LMLN NBPF3 CTH AHR CYP4V2 NBPF1 ATF3 GLS2 BCL7A TMEM156 UNC5B AGTPBP1 C21orf91 SPX TSEN15 RAPH1 NEIL1 RNF19B CEBPG FYN ZFP90 MARVELD2 PLSCR2 SH2D2A CPEB4 TRAF1 FGF2 ALKBH3 CEBPB C9 CHAC1 TMEM154 CLDN1 GRAMD2A CXCL3 RBM24 GPAT3 CMKLR2 TNIP1 FOXJ2 DUSP5 RBCK1 ODC1 INAVA ERN1 SLC22A15 GAS2L3 MFAP3L ARHGEF28 KLF4 KLKB1 F3 TMEM200A CXCL2

Column: 18_2021_3952_MOESM6_ESM.xlsx-C_Data_Set_Figure_4A-XBP1s_downreg
Caption: Supplementary file6 (XLSX 58 KB)
Genes (240): NR4A1 OLFML2A RRM2 PCDHA9 RTL8B ATP8B3 NDRG3 FHAD1 KIAA0040 PHB1 ADRA2A PROC IL7R CORO6 NOTCH3 ACKR3 INS-IGF2 TKT PWP2 LUM DNAJA1 EXTL3 MTHFD1 ITGA11 HSPA8 PCDHA8 NEK10 OAS1 CLDN11 EBP CXCR4 RGS4 ZMYM3 GNG11 SCFD2 SNAI1 SAMD1 GOT2 DDX39A RPL7A FASN PLA2G4A B4GALNT1 CAT GM2A G6PD LGALS3BP SELENBP1 PCDHA13 CORO2B RAB26 GAS7 NLGN2 LMO4 LAPTM4B FHIT PLCXD3 FAM111B PSMB3 XXYLT1 PDE10A CHPF2 OLFM1 KCNJ15 MROH6 PLOD1 RPL27 LTBP1 COL9A3 PCDHA10 GSTO1 ID1 PCDHA6 ARHGAP24 S100A4 HSPA1A ACTC1 MYB STEAP3 BMF CCIN SAMHD1 VAV3 DHX9 SLC35B2 CSPG4 UCN2 FGFR4 IGSF10 ASIC3 PRDX1 COX6B1 FOXS1 SREBF2 PLA2R1 TCIRG1 NR4A2 COL4A4 UCP3 HSPH1 DHCR24 FSTL4 CBLN2 EAF2 AQP3 TNFSF15 SERF1B SSUH2 HSP90AA1 SLC29A1 SCD MTUS2 VCP ID3 SPINK6 MAP2K6 SULT1E1 TFPI2 NOX4 BRAT1 FHOD1 EMP3 TSPAN15 GABRQ PCDHA3 TM9SF2 GLP2R POP1 PI16 CYP2E1 NES LIG1 SCARB1 TRIM5 NYNRIN AMTN RRAGA MPP2 WNT5B KCNIP2 CDC42 TBCD LGR4 PDIA4 PLXDC1 NELL2 CD276 ZMPSTE24 DHCR7 PCDHA11 IGSF3 INS KIF3C GNAI2 RASGRP2 PTPRS COL3A1 FERMT3 ADAM19 PRDX3 TSHZ2 SCD5 SULT1B1 LPCAT1 UBB TNFSF9 CYB5R3 LMO1 ASIC1 HSPA1B PCDHA12 FAM13C SLC12A8 KDELR1 ASF1B PCDHA7 HSPB1 TOGARAM2 SPINK13 GAS1 CACNA1G ADAMTS10 PRAME KRT19 GALNT11 ARHGDIB SSR2 DAG1 GJA1 APCDD1L PBXIP1 MXRA8 CA12 MEGF9 AKR1C3 SLC6A6 CCL2 LDB3 COL4A3 TMT1A CRYAB EPB41L3 PFKFB4 BTBD3 MBOAT7 CXXC4 DGKI SSC5D PKM C1orf216 SCARA3 TUBD1 NDRG4 MT-ND6 ACLY AKR1C2 MARCKSL1 PCDHA5 EPHA5 NDRG2 PCDHA1 TMEM144 UNC5D GRM1 ASB9 IGF2 MFAP2 AHSA1 PCDHA4 LYPLA2 PCDHA2 SLC38A5 ORC1 ACACA SMOC1 C1GALT1C1 PCDHAC2 RAB27B PCDHAC1 NXF3

Column: 18_2021_Article_3952.nxml--Gene
Caption: This resulted in the selection of 58 genes potentially directly regulated by spliced XBP**1**  Summary of mRNA changes observed during XBP1s induction, ER stress-induced with Tg or Tm, and Tg or Tm ER stress together with XBP1 silencing (Tg and Tm/XBP1 S)ACLYANK2ATF3BBC3CALRCDK6CDKN1ACHAC1DDIT3CLIP2DHCR24DNAJA1DNAJB2DNAJB9DSPDUSP5DUSP6EDEM1EGR1ERLEC1ERN1FOXJ2GADD45AGADD45BHSPA1BHSPA5HSPA6HSPA8ICAM1IL1AIL6MAP3K7CLNFKB2RCAN1SEC23BSNAI1TRIB3WARSGADD34ZNF432XBP1s
Genes (40): FOXJ2 CHAC1 CALR ERN1 ANK2 CDK6 BBC3 DSP IL6 DNAJB9 DHCR24 GADD45B HSPA5 CLIP2 ACLY WARS1 TRIB3 PPP1R15A MAP3K7CL ZNF432 IL1A SEC23B EDEM1 HSPA6 SNAI1 DDIT3 NFKB2 HSPA8 GADD45A RCAN1 CDKN1A EGR1 ERLEC1 ATF3 DNAJA1 DUSP6 DNAJB2 DUSP5 HSPA1B ICAM1

Column: 18_2021_3952_MOESM5_ESM.xlsx-TaqMan_Probes_ids_used_in_qPCR-Gene
Caption: Supplementary file5 (XLSX 12 KB)
Genes (91): GADD45A HSPA6 PTX3 FASN CHAC1 MAP3K7CL STEAP3 SRP54 ATF3 NFKB2 DUSP5 CDKN1A HSPH1 KLF4 XBP1 GATA3 FHAD1 E2F7 FOLR1 DNAJB9 SNAI1 TRIB3 HIF1A BIRC3 MAP2K6 NUPR1 CEBPB DSP EPHA5 ATF4 VEGFA ARHGEF2 MAP1LC3A HSPA5 DDR2 DHCR24 WARS1 DUSP6 NOX4 HSPB1 HSPA8 SCD GADD45B EPAS1 VCP EDEM1 GAS1 DNAJB2 HIF3A KRCC1 PHB1 PRAME TGFA ID1 CXCL8 ICAM1 KDR CDK6 CAT G6PD RPLP0 BBC3 ZNF432 UBB IL6 PRDX3 HSPA1A LDHA TNFRSF10B EBP ERN1 PRDX1 EGR1 CRYAB DDIT3 HSP90AA1 MFAP2 SEC23B RCAN1 ERLEC1 ACLY GAPDH HSPA1B ACACA DNAJA1 ANK2 CLIP2 TBP IL1A FOXJ2 ADM2
